Paper: PMC8395946
Source: Rummagene, which extracts columns of genes from supplementary tables. Genes are given as human symbols even where the study used another organism, and not in the table's order.

Column: ncrna-07-00048.nxml--RBP_s
Caption: apoptosis, cancer cell metastasis, angiogenesis, mRNA translation, energy metabolism, and cell differentiation (Figure 3, **Table 2**)  Functions of circRNA–protein interactions. ↑ represents upregulation and ↓ represents inhibitionFMRPSRSF1HuRTET1 demethylaseYTHDC1PES1AKT1AUF1NURF complexTIP60HNRNPKp53, MDM2p21, CDK2ID1, E2F1, HIF1α, FAKH2AXTRAF4EWSR1AMPKTARDBPZC3HI2APUR proteinsTPM4 and ACTGULBP1FUS
Genes (12): DHX9, ESRP1, FUS, HNRNPL, KHDRBS1, MBNL1, NOVA2, QKI, RBM20, RBM3, SFPQ, TNRC6A

Column: ncrna-07-00048.nxml--Interacting_Proteins
Genes (14): AKT1, EWSR1, FMR1, FUS, H2AX, HNRNPD, HNRNPK, KAT5, PES1, SRSF1, TARDBP, TRAF4, ULBP1, YTHDC1
